Gene lists read by software from the paper's tables and supplementary files (Rummagene). Names were converted to human gene symbols, whatever the organism studied; row order is not kept.

Genes (11): CCL2, CRP, CXCL10, IL10, IL17A, IL1RN, IL4, IL6, MMP2, MMP9, TNFRSF1B
Column: pkaa037.nxml--Variables
Caption: The correlations observed between changes in circulating HSCs, biomarkers, and cytokines are summarized in **Table 4**  Relationship between changes in hematological assessments and inflammatory biomarkers before and during radiation therapyEstimated slopeCRPIFN-rIFN-α2aIL-10IL-17AIL-1βIL-1raIL-4IL-6IP-10MCP-1MMP-2MMP-9SDF-1aTGF-β1TNF-RIITNF-α

Paper: PMC7583146
